Paper: PMC9898911 (part 10 of 12)
Gene lists read by software from the paper's tables and supplementary files (Rummagene). Names were converted to human gene symbols, whatever the organism studied; row order is not kept.

Column: 12915_2023_1516_MOESM9_ESM.xlsx-Fresh-Gene_name
Genes (2418): A1BG, AARS1, AARS2, AASDHPPT, ABAT, ABCB10, ABCB6, ABCB7, ABCC1, ABCC11, ABCD3, ABCE1, ABCF1, ABCF2, ABHD11, ABHD14A, ABHD14B, ABHD16A, ABHD5, ABI1, ABR, ACAA1, ACACA, ACAD11, ACAD8, ACAD9, ACADL, ACADM, ACADSB, ACADVL, ACAT1, ACAT2, ACBD3, ACE, ACLY, ACO1, ACO2, ACOT6, ACOT9, ACOX1, ACP2, ACSF2, ACSL1, ACSL3, ACSL4, ACSL5, ACSS1, ACSS2, ACTBL2, ACTG1, ACTN1, ACTN4, ACTR10, ACTR1A, ACTR1B, ACTR2, ACTR3, ADA, ADAM10, ADAR, ADD1, ADD3, ADGRG1, ADH4, ADI1, ADK, ADO, ADPGK, ADPRS, ADRM1, ADSS2, AEBP1, AFDN, AFG3L2, AFP, AGA, AGL, AGO1, AGO2, AGPAT4, AGPS, AGR2, AGRN, AHCY, AHNAK, AHSA1, AIFM1, AIMP1, AIMP2, AK1, AK2, AKR1B1, AKR7L, ALAD, ALB, ALCAM, ALDH16A1, ALDH18A1, ALDH1A1, ALDH1A3, ALDH1L2, ALDH3A2, ALDH3B1, ALDH4A1, ALDH6A1, ALDH7A1, ALDH9A1, ALDOA, ALDOC, ALOX15B, ALPL, AMBP, AMDHD1, AMDHD2, AMPD2, AMPD3, ANGPTL2, ANK1, ANK2, ANKFY1, ANKRD22, ANP32A, ANXA1, ANXA11, ANXA2, ANXA3, ANXA4, ANXA5, ANXA6, ANXA7, ANXA8L1, ANXA9, AP1B1, AP1M1, AP1M2, AP1S1, AP2A1, AP2A2, AP2B1, AP2M1, AP3B1, AP3M1, APBB1, APEH, APEX1, API5, APLP2, APMAP, APOA1, APOBR, APOE, APOO, APP, APPL1, APRT, AQR, ARAF, ARAP1, ARCN1, ARF4, ARF6, ARFGAP1, ARFGAP2, ARFGAP3, ARFGEF1, ARFIP1, ARFIP2, ARG2, ARHGAP1, ARHGAP18, ARHGDIA, ARHGEF2, ARL1, ARL6IP5, ARL8B, ARMCX3, ARMH3, ARPC1A, ARPC1B, ARPC2, ARPC3, ARPC4, ARRB1, ARSA, ARVCF, ASAH1, ASCC3, ASNS, ASPH, ASPSCR1, ATAD3A, ATG4B, ATIC, ATL3, ATP13A1, ATP1A1, ATP1B1, ATP2A2, ATP2B1, ATP2B4, ATP2C1, ATP5F1A, ATP5F1B, ATP5F1C, ATP5F1D, ATP5MG, ATP5PB, ATP6AP1, ATP6AP2, ATP6V0A1, ATP6V0D1, ATP6V1A, ATP6V1B2, ATP6V1C1, ATP6V1D, ATP6V1E1, ATP6V1H, ATXN10, ATXN2L, AUH, AUP1, B3GAT3, B3GNT3, B4GALT5, B4GAT1, BAG3, BAG6, BAIAP2, BAK1, BAX, BCAM, BCAR1, BCAT1, BCAT2, BCKDHB, BCKDK, BCS1L, BDH1, BGN, BICD2, BID, BIRC6, BLMH, BLVRA, BLVRB, BMP1, BMP2K, BMPER, BOLA2B, BPGM, BPI, BPNT1, BRD1, BRK1, BSG, BST1, BTD, BUB3, BZW2, C1QB, C1QBP, C1R, C1S, C2, C3, C5orf34, C8B, CA9, CAB39, CAD, CALD1, CALR, CAMK2D, CAMLG, CAND1, CANT1, CANX, CAP1, CAPG, CAPN1, CAPN2, CAPN5, CAPN6, CAPNS1, CAPS, CAPZA1, CAPZA2, CAPZB, CARMIL1, CARS1, CASK, CASP14, CASP6, CAST, CASTOR1, CAT, CAV1, CAVIN1, CAVIN3, CBFB, CBR3, CBR4, CBS, CC2D1A, CC2D1B, CCAR1, CCAR2, CCDC124, CCDC22, CCDC47, CCDC90B, CCP110, CCT2, CCT3, CCT4, CCT5, CCT6A, CCT8, CD109, CD151, CD163, CD177, CD302, CD44, CD79A, CD82, CD9, CDC23, CDC37, CDC42EP1, CDC50A, CDC73, CDCP1, CDH1, CDH13, CDH3, CDIPT, CDK1, CDK4, CDK6, CDKN2AIP, CEACAM1, CELF1, CEP192, CERT1, CES5A, CFB, CFH, CFL1, CGN, CHCHD3, CHDH, CHI3L1, CHID1, CHKB, CHL1, CHORDC1, CHP1, CIAO2B, CILP2, CKAP4, CKAP5, CKB, CKMT1A, CLDN3, CLEC11A, CLIC1, CLIC4, CLINT1, CLPB, CLPX, CLSTN1, CLTA, CLTC, CLU, CLUH, CNBP, CNDP2, CNKSR1, CNN1, CNN3, CNOT1, CNOT12, CNOT3, CNOT9, CNP, CNPY2, CNPY4, COASY, COBLL1, COG1, COG7, COL12A1, COL14A1, COL15A1, COL1A1, COL1A2, COL3A1, COL4A1, COL5A2, COL6A1, COL6A3, COLGALT1, COMMD2, COMMD4, COMMD5, COMMD9, COMT, COMTD1, COPA, COPB1, COPB2, COPE, COPG1, COPG2, COPS2, COPS3, COPS4, COPS7A, COPS8, COQ5, COQ6, CORO1A, CORO1B, CORO1C, CORO7, COX4I1, COX5A, COX5B, COXFA4L2, CP, CPD, CPNE3, CPOX, CPSF1, CPSF2, CPSF3, CPSF6, CPT1A, CPT2, CRABP2, CRIP2, CRK, CRKL, CRNKL1, CROT, CRYAB, CRYBG1, CRYL1, CRYM, CS, CSDE1, CSE1L, CSNK1A1, CSNK1G1, CSNK2A1, CSNK2B, CSPG4, CSTB, CSTF1, CSTF2, CTBP1, CTBP2, CTH, CTNNA1, CTNNB1, CTNNBL1, CTNND1, CTPS1, CTPS2, CTSA, CTSB, CTSC, CTSD, CTSL, CTSZ, CTTN, CUL1, CUL2, CUL3, CUTA, CWC15, CWC27, CYB5R1, CYB5R3, CYBB, CYBC1, CYBRD1, CYC1, CYP1B1, CYP27A1, CYP2J2, CYP2R1, CYP4F22, CYP51A1, CYRIB, DAD1, DAG1, DARS1, DAZAP1, DBN1, DBNL, DBT, DCAF1, DCAF8, DCPS, DCTN1, DCTN2, DCTN3, DCTN4, DCTPP1, DCXR, DDAH1, DDAH2, DDB1, DDHD2, DDOST, DDT, DDX1, DDX17, DDX19A, DDX21, DDX23, DDX27, DDX39A, DDX39B, DDX3X, DDX46, DDX47, DDX5, DDX50, DDX6, DDX60, DECR1, DECR2, DEGS2, DEK, DERL1, DES, DGAT1, DHCR7, DHODH, DHRS1, DHRS13, DHRS2, DHRS7, DHX15, DHX30, DHX36, DHX58, DHX9, DIAPH1, DIP2B, DIS3, DKC1, DLAT, DLD, DLG1, DLST, DMBT1, DMD, DNAJB1, DNAJB11, DNAJB2, DNAJC10, DNAJC11, DNAJC13, DNAJC6, DNAJC7, DNASE1L1, DNM1L, DNM2, DNMT1, DNPEP, DOCK1, DOCK5, DOCK9, DOHH, DPM1, DPP3, DPP4, DPP7, DPY19L3, DPYD, DPYSL2, DRG2, DSC1, DSG2, DSP, DSTN, DTNA, DUT, DYNC1H1, DYNC1I2, DYNLT3, DYRK1B, DYRK3, ECE1, ECH1, ECHDC1, ECHDC2, ECHS1, ECI1, ECPAS, EDC4, EDIL3, EEA1, EEF1B2, EEF1D, EEF1E1, EEF1G, EEF2, EEF2K, EEFSEC, EFCAB8, EFEMP1, EFEMP2, EFL1, EFTUD2, EGFR, EHD1, EHD2, EHD4, EHHADH, EHMT2, EIF2AK2, EIF2B2, EIF2B4, EIF2B5, EIF2S1, EIF2S2, EIF2S3, EIF3A, EIF3B, EIF3D, EIF3E, EIF3F, EIF3G, EIF3I, EIF3K, EIF3L, EIF3M, EIF4A1, EIF4A2, EIF4A3, EIF4B, EIF4EBP3, EIF4G1, EIF4G2, EIF4G3, EIF4H, EIF5A, EIF6, ELAC2, ELANE, ELAVL1, ELL, ELMO2, ELMO3, ELOB, ELOVL1, ELP3, EMC1, EMC2, EMC6, EMD, EMILIN1, EML2, EML3, EML4, ENAH, ENDOD1, ENO1, ENO2, ENPP1, ENTPD3, EOGT, EPB41L2, EPCAM, EPHA1, EPHA2, EPHB3, EPHX1, EPHX2, EPHX3, EPM2AIP1, EPPK1, EPRS1, EPS15, EPS8, EPS8L1, EPS8L2, EPX, ERAP1, ERC1, ERGIC1, ERGIC3, ERH, ERLEC1, ERLIN2, ERMP1, ERO1A, ERP29, ERP44, ESD, ESRP1, ESYT1, ESYT2, ETF1, ETFA, ETFB, ETFDH, ETHE1, EVPL, EWSR1, EXD3, EXOC1, EXOC3, EXOC4, EXOC5, EXOC6B, EXOC7, EXOSC10, EXOSC2, EXOSC3, EXOSC6, EZR, F11, F13A1, F2, FA2H, FAAH, FABP3, FABP4, FADS2, FAF2, FAH, FAM110A, FAM114A1, FAM120A, FAM234A, FAM91A1, FARP1, FARSA, FARSB, FASN, FASTKD4, FAT1, FAT2, FBL, FBLIM1, FBLL1, FBLN1, FBLN2, FBLN5, FBN1, FBP1, FBXL8, FBXO2, FBXO3, FBXO7, FCSK, FDFT1, FDPS, FDX1, FDXR, FECH, FERMT2, FERMT3, FGA, FGB, FGG, FGL2, FH, FHL1, FHOD1, FIS1, FKBP10, FKBP15, FKBP1A, FKBP4, FLII, FLNA, FLNB, FLNC, FLOT1, FMOD, FMR1, FN1, FN3KRP, FOCAD, FOLH1, FOLR1, FRMD8, FRRS1, FSCN1, FTH1, FUBP1, FUBP3, FUCA1, FXR1, FZD7, G3BP1, G6PD, GAA, GABPA, GAK, GAL3ST2, GALE, GALK1, GALK2, GALNS, GALNT2, GALNT6, GALT, GAN, GANAB, GAPVD1, GARIN1B, GARS1, GATAD2B, GBA1, GBA2, GBE1, GBF1, GBP6, GC, GCAT, GCLC, GCN1, GDI1, GDI2, GDPD3, GEMIN5, GET3, GFM1, GFPT1, GFRA2, GFUS, GGACT, GGCX, GGH, GGT5, GGT6, GHITM, GIPC1, GIT1, GK, GLB1, GLB1L, GLG1, GLO1, GLRX3, GLUD1, GLUL, GMDS, GMFB, GMPPA, GMPPB, GMPS, GNA11, GNA13, GNAI2, GNAI3, GNAQ, GNAS, GNB1, GNE, GNG12, GNL1, GNS, GOLGA2, GOLGA3, GOLGA4, GOLGA5, GOLGA7B, GOLGB1, GOLM2, GOLPH3L, GOLT1B, GON7, GORASP1, GORASP2, GOSR1, GOT1, GOT2, GPAA1, GPC6, GPD1L, GPD2, GPHN, GPI, GPNMB, GPRC5C, GPRC5D, GPS1, GPX1, GRB2, GRB7, GRHPR, GRIPAP1, GRN, GRWD1, GSDMD, GSK3A, GSK3B, GSN, GSPT1, GSR, GSS, GSTO1, GSTP1, GTF2I, GTPBP4, GUK1, GUSB, GYS1, GZMB, H2AC18, H6PD, HACD3, HACE1, HACL2, HADH, HADHA, HADHB, HAPLN1, HAPLN3, HARS1, HAT1, HCFC1, HCLS1, HDAC6, HDGF, HDHD3, HDLBP, HECA, HECTD3, HELZ2, HEXA, HEXB, HGS, HGSNAT, HIBCH, HID1, HIP1, HIP1R, HK1, HK2, HLA-DQB2, HMCN1, HMCN2, HMGCL, HMGCS1, HMOX1, HMOX2, HNRNPA2B1, HNRNPA3, HNRNPAB, HNRNPC, HNRNPD, HNRNPF, HNRNPH1, HNRNPH2, HNRNPH3, HNRNPK, HNRNPL, HNRNPM, HNRNPR, HNRNPU, HNRNPUL1, HNRNPUL2, HOOK3, HP1BP3, HPCAL1, HPRT1, HS1BP3, HSD11B1, HSD17B10, HSD17B12, HSD17B4, HSDL1, HSDL2, HSP90AA1, HSP90AB1, HSP90B1, HSPA1L, HSPA4, HSPA4L, HSPA5, HSPA8, HSPA9, HSPB1, HSPB6, HSPB8, HSPBP1, HSPD1, HSPE1, HSPG2, HSPH1, HTATIP2, HTRA1, HUWE1, HYI, HYOU1, IARS1, IARS2, ICAM1, IDE, IDH1, IDH2, IDH3A, IDH3B, IDH3G, IDUA, IFI44L, IGBP1, IGF2R, IGFALS, IGFBP2, IGFBP4, IGFBP5, IGFBP7, IGSF3, IGSF8, ILF2, ILF3, ILK, ILKAP, IMMT, IMPA1, IMPDH2, INPP4A, INPP5K, INTS10, INTS2, IPO4, IPO5, IPO7, IQGAP1, IQGAP2, IRAK4, IREB2, IRF3, ISG15, ITGA1, ITGA2, ITGA3, ITGA5, ITGA6, ITGAM, ITGAV, ITGB1, ITGB2, ITGB4, ITM2B, ITPR1, ITPR3, IVL, IVNS1ABP, JAK2, JMJD7, JUP, KARS1, KCNAB2, KCTD12, KDM1A, KHDRBS1, KHSRP, KIAA1217, KIAA2013, KIF13B, KIF5B, KIFC1, KLC4, KLK5, KNG1, KPNA3, KPNA4, KPNB1, KRAS, KRT1, KRT10, KRT14, KRT18, KRT75, KRT80, KRT86, KTN1, L1CAM, L2HGDH, LACTB2, LAD1, LAMA1, LAMA3, LAMA4, LAMB1, LAMB2, LAMB3, LAMC1, LAMC2, LAMP1, LAMP2, LAP3, LARP1, LARS1, LASP1, LBP, LCP1, LDAH, LDHA, LDHB, LDHD, LDLR, LEMD2, LETM1, LGALS1, LGALS3, LGALS8, LGALS9, LGALSL, LGMN, LHPP, LIG3, LIMA1, LIMD1, LIN7C, LIPA, LIPE, LIPG, LLGL1, LLGL2, LMAN1, LMAN2, LMNA, LMNB1, LMNB2, LMO7, LNPEP, LONP1, LONP2, LOXL2, LOXL3, LPCAT2, LPL, LPP, LRBA, LRG1, LRP1, LRP2, LRPAP1, LRPPRC, LRRC40, LRRC47, LRRC59, LRRC8A, LRRFIP1, LSG1, LSM3, LSM8, LSR, LSS, LTA4H, LTBP2, LTBP4, LTF, LUC7L3, LYN, LYPD3, M6PR, MACF1, MACROD1, MACROH2A1, MAGT1, MAMDC2, MAN2A1, MAN2B1, MAN2C1, MANBA, MAOA, MAOB, MAP1B, MAP1S, MAP2K3, MAP3K20, MAP4, MAP4K4, MAPK1, MAPK14, MAPKAPK3, MAPKAPK5, MARCKS, MARK3, MAT2A, MAT2B, MATN4, MATR3, MAVS, MBLAC2, MBOAT7, MCAT, MCCC1, MCM2, MCM3, MCM4, MCM6, MCM7, MCU, MDH1, MDH2, ME1, ME2, MECR, MELTF, MEMO1, MET, METAP2, METTL26, MFGE8, MFN2, MFSD6, MGAM, MGAT1, MGP, MGST1, MGST3, MIA2, MICAL1, MICAL2, MIEN1, MKRN2, MLEC, MLST8, MME, MMP13, MMP14, MMP2, MMP9, MMRN2, MMS19, MNDA, MOGS, MON2, MOV10, MPI, MPO, MPRIP, MPST, MRC2, MRI1, MROH1, MRPL23, MRPL39, MRPL4, MRPS27, MRPS34, MRPS9, MSH2, MSMO1, MSN, MT-CO2, MTA2, MTAP, MTARC2, MTCH1, MTCH2, MTDH, MTHFD1, MTHFD1L, MTM1, MTMR9, MTOR, MTX1, MUC5B, MVD, MVP, MYBBP1A, MYD88, MYEF2, MYG1, MYH10, MYH11, MYH14, MYH7, MYH9, MYL6, MYL9, MYLK, MYO19, MYO1B, MYO1C, MYO1D, MYO5A, MYO5B, MYO6, MYOF, NAA10, NAA15, NAA25, NAE1, NAGA, NAGK, NAGLU, NAGPA, NAMPT, NANS, NAP1L1, NAPA, NAPRT, NARS1, NASP, NAT10, NBAS, NBEAL2, NCAPD2, NCAPG, NCAPH, NCBP1, NCCRP1, NCK1, NCKAP1, NCKIPSD, NCLN, NCOA5, NCSTN, NDOR1, NDRG1, NDRG2, NDUFA10, NDUFA12, NDUFA13, NDUFA2, NDUFA9, NDUFB10, NDUFB4, NDUFB7, NDUFB8, NDUFC2, NDUFS1, NDUFS2, NDUFS3, NDUFS8, NDUFV1, NDUFV2, NECTIN1, NECTIN2, NECTIN4, NEDD4, NEK9, NELFB, NES, NFIB, NFKB1, NFKB2, NFS1, NHERF1, NHERF2, NIBAN1, NIBAN2, NID1, NID2, NIPSNAP1, NIPSNAP2, NIT1, NIT2, NLRX1, NMD3, NME1, NME2, NMRAL1, NMT1, NNT, NOB1, NOL6, NONO, NOP2, NOP56, NOP58, NPC1, NPEPL1, NPEPPS, NPM1, NPNT, NQO1, NRDC, NRM, NRP1, NRP2, NSDHL, NSF, NSFL1C, NSUN2, NT5C2, NT5DC2, NUB1, NUCB1, NUCB2, NUCLEOLIN, NUDC, NUDCD1, NUDT21, NUDT3, NUMA1, NUP107, NUP155, NUP160, NUP188, NUP205, NUP35, NUP43, NUP54, NUP93, NUP98, NXN, OAS1, OAS2, OAS3, OASL, OAT, OCIAD1, OGA, OGDH, OGFR, OGT, OPA1, OPTN, OS9, OSBPL3, OSBPL5, OSBPL8, OSGEP, OSTM1, OTUB1, OXCT1, OXSR1, P2RX7, P3H1, P3H3, P4HA1, P4HA2, P4HB, PA2G4, PAAF1, PABPC1, PABPN1, PACSIN2, PACSIN3, PADI1, PADI2, PAFAH1B1, PAFAH1B2, PAFAH1B3, PAICS, PAK2, PAK4, PALLD, PALM2AKAP2, PAPSS1, PARK7, PARP1, PARP12, PARP14, PARP3, PARP6, PARVA, PAXX, PBDC1, PBXIP1, PC, PCBD1, PCCA, PCCB, PCDH12, PCK2, PCMT1, PCNA, PCOLCE, PCYOX1, PCYOX1L, PCYT1A, PDCD10, PDCD4, PDCD6, PDCD6IP, PDE12, PDF, PDGFRB, PDHA1, PDHB, PDIA3, PDIA4, PDIA5, PDIA6, PDK3, PDLIM1, PDLIM4, PDLIM5, PDP1, PDS5A, PDXDC1, PDXK, PEA15, PEBP1, PECAM1, PELP1, PEPD, PERP, PES1, PEX11B, PEX5, PFAS, PFKL, PFKM, PFKP, PGAM5, PGD, PGGHG, PGK1, PGLS, PGM1, PGM2, PGM3, PGM5, PGRMC1, PGRMC2, PHB1, PHB2, PHF5A, PHLPP2, PHPT1, PI4K2A, PI4KA, PIGK, PIGR, PIGS, PIN1, PIP, PIP4K2C, PIR, PITHD1, PITPNA, PITRM1, PKN1, PKN2, PKP2, PKP3, PLA2G3, PLA2G4A, PLA2G4E, PLA2G7, PLAA, PLAT, PLBD2, PLCB3, PLCD1, PLD2, PLD3, PLEC, PLEKHA6, PLEKHS1, PLG, PLIN2, PLIN3, PLIN4, PLOD1, PLOD2, PLOD3, PLPBP, PLRG1, PLS3, PLSCR1, PLSCR3, PLXNB2, PM20D1, PML, PMM2, PMPCA, PMPCB, PMVK, PNKP, PNMT, PNN, PNP, PNPO, PODN, POFUT2, POGLUT1, POGLUT3, POLDIP2, POLDIP3, POLR1A, POLR1B, POLR2A, POLR2B, POLR2H, POR, PORCN, POSTN, PPA1, PPAT, PPCS, PPFIA1, PPFIBP1, PPFIBP2, PPIA, PPL, PPM1A, PPM1F, PPOX, PPP1CB, PPP1CC, PPP1R12A, PPP1R13L, PPP1R1B, PPP2R1A, PPP2R2A, PPP2R5D, PPP2R5E, PPP3CB, PPP4R1, PPP5C, PPP6R3, PPT1, PRCP, PRDX1, PRDX2, PRDX3, PRDX4, PRDX5, PRDX6, PREB, PRELP, PREP, PRICKLE2, PRKAA1, PRKAR1A, PRKAR2A, PRKCD, PRKCI, PRKCSH, PRMT1, PRMT5, PRMT7, PRNP, PROCR, PROM2, PROS1, PRPF19, PRPF31, PRPF6, PRPF8, PRPS1, PRPSAP1, PRRC1, PRSS22, PRXL2A, PSAP, PSAT1, PSIP1, PSMA1, PSMA2, PSMA3, PSMA5, PSMA6, PSMA7, PSMB1, PSMB10, PSMB2, PSMB3, PSMB4, PSMB5, PSMB6, PSMB9, PSMC1, PSMC2, PSMC3, PSMC4, PSMC5, PSMD1, PSMD11, PSMD12, PSMD13, PSMD14, PSMD2, PSMD3, PSMD4, PSMD5, PSMD7, PSMD8, PSMD9, PSME1, PSME2, PSME3, PSME4, PSMG1, PSPC1, PSPH, PTBP1, PTGES2, PTGFRN, PTGIS, PTGR1, PTGR2, PTGR3, PTK7, PTMA, PTPA, PTPN1, PTPN11, PTPN12, PTPN23, PTPN6, PTPRF, PTPRK, PTPRZ1, PUF60, PUM3, PVR, PXDN, PYCR1, PYCR3, PYGB, PYGL, PYROXD2, QARS1, QKI, QPCTL, QSOX1, QSOX2, RAB10, RAB11FIP1, RAB14, RAB18, RAB21, RAB27A, RAB2A, RAB34, RAB35, RAB3GAP1, RAB3GAP2, RAB3IL1, RAB43, RAB4A, RAB4B, RAB5A, RAB5B, RAB5C, RAB6A, RAB7A, RAB8A, RAB8B, RABAC1, RABEPK, RABGGTA, RABIF, RABL6, RAC1, RACK1, RAD21, RAD23A, RAD23B, RAD50, RALB, RALY, RAN, RANBP1, RANBP2, RAP1B, RAP1GDS1, RARS1, RASA1, RASA4B, RAVER1, RBBP4, RBM10, RBM12, RBM14, RBM15, RBM25, RBM3, RBM39, RBM47, RBM8A, RBMX, RBP4, RBPJ, RCC1, RCC2, RCN1, RCN3, RDH12, REL, RELA, RELCH, RELL1, RETSAT, RFTN1, RHOA, RIDA, RIGI, RILPL1, RIN1, RING1, RIOX1, RIOX2, RIPK3, RNASE4, RNASEL, RNF170, RNF213, RNH1, RNLS, RNPEP, RO60, ROCK2, RPAP1, RPE, RPL10A, RPL12, RPL13, RPL13A, RPL14, RPL15, RPL18, RPL18A, RPL19, RPL21, RPL22, RPL23, RPL23A, RPL24, RPL27, RPL27A, RPL3, RPL30, RPL35, RPL5, RPL6, RPL7, RPL7A, RPL8, RPL9, RPLP0, RPLP2, RPN1, RPN2, RPRD1B, RPS10, RPS11, RPS12, RPS13, RPS14, RPS15A, RPS18, RPS2, RPS20, RPS21, RPS24, RPS26, RPS28, RPS3, RPS3A, RPS4X, RPS5, RPS6, RPS7, RPS8, RPSA, RRAS, RRAS2, RRBP1, RRM1, RRP12, RRP9, RRS1, RSAD2, RSL1D1, RTCA, RTCB, RTKN, RTN4, RTRAF, RUFY1, RUSF1, RUVBL1, RUVBL2, RWDD4, S100A1, S100A11, S100A12, S100A14, S100A16, S100A2, S100A8, S100A9, SACK1H, SACM1L, SAFB2, SAMD9L, SAMHD1, SAMM50, SAR1A, SARDH, SARS1, SART3, SBDS, SBF1, SBNO2, SBSPON, SCAMP2, SCAMP3, SCARB2, SCCPDH, SCEL, SCLY, SCPEP1, SCRIB, SCRN2, SDHA, SDHB, SEC11A, SEC11C, SEC13, SEC14L4, SEC16A, SEC22B, SEC23A, SEC23B, SEC23IP, SEC24A, SEC24B, SEC24C, SEC31A, SEC61A1, SEC61B, SEC62, SEL1L, SELENBP1, SELENOM, SELENOT, SEMA3C, SEPHS1, SEPTIN10, SEPTIN11, SEPTIN2, SEPTIN7, SEPTIN8, SEPTIN9, SERBP1, SERPINB1, SERPINB10, SERPINB5, SERPINB8, SERPINB9, SERPINC1, SERPINE2, SERPINF2, SERPINH1, SET, SETD3, SF1, SF3A1, SF3A3, SF3B1, SF3B2, SF3B3, SFN, SFPQ, SFXN1, SFXN3, SGSH, SGTA, SH3BGRL3, SH3BP1, SH3GLB1, SH3GLB2, SHMT1, SHMT2, SHPK, SHTN1, SIGLEC1, SIGMAR1, SIL1, SIPA1, SIRT5, SKIC2, SKP1, SLC12A2, SLC12A9, SLC1A5, SLC25A1, SLC25A10, SLC25A11, SLC25A12, SLC25A13, SLC25A20, SLC25A24, SLC25A3, SLC25A4, SLC25A5, SLC27A1, SLC27A3, SLC27A4, SLC29A1, SLC2A1, SLC2A4, SLC30A7, SLC3A2, SLC44A1, SLC45A2, SLC4A1, SLC5A6, SLC75A1, SLK, SLPI, SLTM, SMARCA2, SMARCA4, SMARCA5, SMARCC2, SMARCD2, SMC1A, SMC2, SMC3, SMPD1, SMPD2, SMPDL3A, SMTN, SMU1, SMUG1, SNAP23, SNAPIN, SND1, SNRNP200, SNRNP70, SNRPA1, SNRPD1, SNRPD2, SNRPD3, SNRPG, SNTB1, SNTB2, SNU13, SNX1, SNX18, SNX2, SNX27, SNX3, SNX4, SNX6, SNX7, SOAT1, SOD1, SOD2, SOD3, SORBS1, SORBS2, SORT1, SPAG9, SPARC, SPINT1, SPNS1, SPON1, SPR, SPRYD4, SPTA1, SPTAN1, SPTB, SPTBN1, SPTBN2, SPTLC1, SPTLC2, SQOR, SQSTM1, SRBD1, SRC, SREK1, SRGAP2, SRI, SRP68, SRPRA, SRPRB, SRPX, SRRM2, SRRT, SRSF1, SRSF10, SRSF2, SRSF3, SRSF7, SRSF9, SSB, SSH3, SSR4, SSRP1, SSU72, ST13, ST14, ST3GAL1, ST6GAL1, STAB1, STAG1, STARD10, STAT1, STAT2, STAT3, STAT5A, STAT6, STAU1, STEAP2, STIM1, STIP1, STOM, STOML2, STRAP, STRN, STRN3, STT3A, STT3B, STUB1, STX10, STX4, STX7, STXBP2, SUB1, SUCLA2, SUCLG2, SUGT1, SULT1A1, SULT2B1, SUMO1, SUN1, SUN2, SUOX, SUPT16H, SUPT5H, SURF4, SUSD2, SWAP70, SYNCRIP, SYNE2, SYNJ2BP, SYNM, SYNPO, SYNPO2, SYTL1, SYVN1, TAB1, TAGLN, TAGLN2, TAP1, TAPBP, TARDBP, TARS1, TARS2, TAX1BP3, TBC1D9B, TBCA, TBCC, TBCD, TBCE, TBL2, TBXAS1, TCAF2, TCEA1, TCERG1, TCIRG1, TCOF1, TCP1, TECR, TEP1, TES, TEX10, TF, TFCP2, TFPI2, TFPT, TFRC, TGFB1I1, TGFBI, TGFBR3, TGM2, THADA, THBS1, THBS2, THOC6, THOP1, THRAP3, THUMPD1, THY1, TICRR, TIMM10B, TIMM21, TIMM29, TIMM44, TIMM8A, TIMM8B, TIMMDC1, TIMP1, TIMP3, TINAGL1, TJP1, TJP2, TJP3, TKFC, TKT, TLN1, TLN2, TM9SF1, TM9SF2, TM9SF3, TM9SF4, TMED2, TMED4, TMED5, TMED7, TMED9, TMEM132B, TMEM160, TMEM256, TMEM33, TMEM43, TMEM87A, TMEM91, TMLHE, TMOD2, TMPO, TMPRSS11E, TMT1A, TMX1, TNC, TNFAIP2, TNPO1, TNPO3, TNRC6B, TNS1, TNXB, TOM1, TOM1L2, TOMM22, TOMM70, TOP1, TOP2B, TOR1AIP1, TPBG, TPD52L2, TPI1, TPM1, TPM3, TPM4, TPMT, TPP1, TPP2, TPR, TPT1, TRA2A, TRA2B, TRADD, TRAP1, TRAPPC11, TRAPPC3, TRAPPC4, TRIM29, TRIM56, TRIOBP, TRIP10, TRIP12, TRRAP, TSLIG3B, TSN, TST, TSTD1, TTC38, TTLL12, TUBA4A, TUBB, TUBB4A, TUBB4B, TUBB6, TUBGCP3, TUFM, TWF1, TWF2, TXNDC5, TXNL1, TXNRD1, TYMS, U2AF1, U2AF2, U2SURP, UBA1, UBA2, UBA3, UBA6, UBA7, UBE2K, UBE2L6, UBE2M, UBE2O, UBE2S, UBE2V1, UBE2Z, UBE4A, UBE4B, UBL4A, UBQLN1, UBR4, UBR5, UBTF, UBXN1, UBXN4, UCHL3, UCHL5, UFD1, UFL1, UGDH, UGGT1, UGGT2, UGP2, UHRF1, UMPS, UNC119B, UNC45A, UPF1, UPF2, UPP1, UQCR10, UQCRB, UQCRC1, UQCRC2, UQCRFS1, UQCRH, UQCRQ, UROD, USO1, USP10, USP14, USP24, USP39, USP4, USP47, USP5, USP9X, UTRN, VAMP3, VARS1, VASN, VASP, VAT1, VCAN, VCL, VCP, VDAC1, VDAC2, VIL1, VIM, VNN1, VPS11, VPS13C, VPS18, VPS26A, VPS26B, VPS26C, VPS28, VPS29, VPS33A, VPS35, VPS45, VPS4B, VPS51, VWA1, VWA2, VWA8, WARS1, WASF2, WASHC4, WASHC5, WASL, WDFY1, WDR1, WDR11, WDR18, WDR26, WDR43, WDR45, WDR6, WFS1, WLS, WNT5A, XAB2, XDH, XPNPEP1, XPO1, XPO4, XPO7, XRCC5, XRCC6, XRN2, YARS1, YARS2, YBX1, YBX3, YES1, YWHAB, YWHAE, YWHAG, YWHAH, YWHAQ, YWHAZ, ZC3HAV1, ZDHHC2, ZFPL1, ZNF185, ZNF326, ZNF428, ZPR1, ZW10, ZYX
